Paper: PMC7654887
Source: Rummagene, which extracts columns of genes from supplementary tables. Genes are given as human symbols even where the study used another organism, and not in the table's order.

Column: media-3.xlsx-Supplementary_Table_4-Supplementary_Table_4_Gene_based_analyses_results_for_the_genome-wide_significant_loci
Caption: directionality was consistent across Hispanic, non-Hispanic White and AfA ethnic groups (Figure 2D and **Supplementary Table 1**)
Genes (51): ADAM23, AGPAT4, ASAP2, ASTN1, BRINP2, CCNYL1, CMKLR2, COP1, CPO, CREB1, CRYGD, DYTN, FAM114A2, FASTKD2, FZD5, GALNT10, GRIA1, HAND1, HDAC9, INO80D, KIAA0040, KLF7, LARP1, MACC1, MAP3K4, MDH1B, METTL21A, MFAP3, NDUFS1, NRP2, PACRG, PADI1, PADI3, PADI4, PAPPA2, PARD3B, PERM1, PLEKHM3, PLG, PRKN, PRPS1L1, QKI, RCC2, RNF144A, RSAD2, SEC16B, TENM3, TMEM196, TNN, TNR, TWIST1

Column: media-3.xlsx-Supplementary_Table_5-Unnamed_4
Caption: directionality was consistent across Hispanic, non-Hispanic White and AfA ethnic groups (Figure 2D and **Supplementary Table 1**)
Genes (12): ADAM23, AGPAT4, CREB1, GALNT10, MAP3K4, MDH1B, METTL21A, NDUFS1, PACRG, PLEKHA3, RNF144A, SAP30L
